Gene lists read by software from the paper's tables and supplementary files (Rummagene). Names were converted to human gene symbols, whatever the organism studied; row order is not kept.

Genes (9): FLVCR2, EPAS1, C4A, ZMYM6, ARHGAP20, RGS18, LRRC17, PDPR, BUB1
Column: ncomms7863.nxml--Symbol
Caption: negative and for a candidate variant. This generated a list of 103 genes (Supplementary **Table 1**)  Nine genes found in 4/5 HAPH and 0/5 unaffected cattle at altitudeBUB1C4AFLVCR2LRRC17PDPRRGS18ZMYM6EPAS1ARHGAP20

Paper: PMC4399003
